Paper: PMC3812897
Gene lists read by software from the paper's tables and supplementary files (Rummagene). Names were converted to human gene symbols, whatever the organism studied; row order is not kept.

Column: jmedgenet-2013-101795.nxml--Gene
Caption: fALS, 4.6% of sALS, 4.7% of combined carrying variants of low penetrance/tentative ALS genes (**table 2**)  Putative disease variants of low penetrance/tentative ALS genesCHMP2BDCTN1DPP6ELP3FGGYHFEITPR2MAPTPON2SPG11*UNC13A
Genes (10): CHMP2B, DCTN1, DPP6, ELP3, FGGY, HFE, ITPR2, MAPT, PON2, UNC13A
